Paper: PMC10155334
Source: Rummagene, which extracts columns of genes from supplementary tables. Genes are given as human symbols even where the study used another organism, and not in the table's order.

Column: 12967_2023_4151_MOESM4_ESM.xlsx-Sheet1-Table_S3_All_ligands_and_receptors_between_tumor_cells_and_plasma_cells
Caption: on patient survival, we performed stepwise Cox regression of all L/R pairs (Additional file **4**)  Additional file 4: Table S3. All ligands and receptors between tumor cells and plasma cells
Genes (30): FN1, GDF15, MDK, LAMB3, CDH1, LGALS9, CXCL8, LAMC1, CXCL11, APP, PTN, CCL27, COL9A2, THBS2, HSPG2, AREG, CCL5, LAMA5, NAMPT, COL4A1, CXCL10, ITGB2, MIF, GZMA, LAMB1, ANGPTL4, COL1A2, COL4A2, CD99, COL1A1

Column: 12967_2023_4151_MOESM4_ESM.xlsx-Sheet1-Unnamed_1
Caption: on patient survival, we performed stepwise Cox regression of all L/R pairs (Additional file **4**)  Additional file 4: Table S3. All ligands and receptors between tumor cells and plasma cells
Genes (19): F2RL1, ACKR3, TGFBR2, CD44, ACKR1, CD99, SDC2, NUCLEOLIN, CCR10, EGFR, PARD3, CD47, INSR, DAG1, SDC4, ICAM2, SDC1, CD74, PTPRC

Column: 12967_2023_4151_MOESM4_ESM.xlsx-Sheet1-Unnamed_2
Caption: on patient survival, we performed stepwise Cox regression of all L/R pairs (Additional file **4**)  Additional file 4: Table S3. All ligands and receptors between tumor cells and plasma cells
Genes (58): CD74, COL1A1, SDC4, LAMA5, HSPG2, TGFBR2, APP, SDC1, NUCLEOLIN, COL9A2, GZMA, ITGB2, F2RL1, ACKR3, ACKR1, CDH1, ICAM2, DAG1, CCL27, ANGPTL4, SDC2, PTN, CXCL10, INSR, ITGA2, MDK, CCR10, ITGA6, THBS2, PTPRC, COL4A2, CXCL11, CXCR4, ITGA3, ITGAV, COL4A1, ITGB6, ITGB1, LAMC1, CXCL8, GDF15, CCL5, ITGB7, LAMB1, ERBB2, CD99, LGALS9, EGFR, MIF, LAMB3, PARD3, AREG, CD44, ITGAE, NAMPT, COL1A2, CD47, FN1

Column: 12967_2023_4151_MOESM3_ESM.xlsx-Sheet1-Unnamed_1
Caption: variations (CNVs), the CNVs of each cell were inferred using the R package infercnv [**3**]  Additional file 3: Table S2. Marker genes of six tumor cell states clusters in bladder cancer (top 100)
Genes (99): AREG, SOX15, DENND2C, FOSL1, EPHA2, SYT8, LYPD3, BAIAP2, UBC, CDKN1A, GPRC5A, HSPB1, AVPI1, PLAT, ANXA1, RHOV, PRAC1, PMAIP1, CLDN4, CD47, CLDN1, SELENOP, LGALS3, S100A16, KDM6B, SOD2, CYSTM1, SERPINB5, SERTAD1, SFN, TFPI2, PLAUR, PLK3, IGFBP2, CXCL8, HERPUD1, EMP1, DNAJA1, MAFF, PPP1R15A, NCOA7, IER3, TOB1, ETS2, GADD45B, PCP4L1, ZC3H12A, AGR3, KRT17, LAMB3, LITAF, LGALS4, PRSS22, LIMA1, SELENOW, GPX2, OLFM4, PHLDA2, FAM3D, GDF15, C19orf33, LIPH, CRACR2B, HSPB8, OVOL1, CEBPB, CAPS, CRIP2, SNCG, FOSB, TM4SF1, HBEGF, EZR, RAB11FIP1, MALL, CFD, SOCS3, DUSP1, BAG1, TUBB4B, SDCBP2, ZFP36, CLEC2B, SLPI, EIF4A3, ANXA2, ANXA11, NR4A1, NFKBIA, KLF4, ODC1, PPP1R1B, TRIM31, NECTIN2, BBLN, ERRFI1, TRAF4, RNF39, LMNA

Column: 12967_2023_4151_MOESM3_ESM.xlsx-Sheet1-Unnamed_2
Caption: variations (CNVs), the CNVs of each cell were inferred using the R package infercnv [**3**]  Additional file 3: Table S2. Marker genes of six tumor cell states clusters in bladder cancer (top 100)
Genes (82): GTF3C1, BEX2, TNFSF10, BRDT, KRT20, KATNIP, TNRC6A, RABAC1, MFAP2, DLGAP1, CIDEA, ARL13B, DRC11, PEG10, CRH, FOXF2, FOXL2, LYPD6B, TAF10, ZNF677, LSM8, ECEL1, CMTM3, PDCD5, PLBD1, ZNF428, TSPAN33, PODXL2, TPM1, IGF2BP2, EMILIN2, YES1, LY6D, ARL4C, ZNF439, TSHZ2, ANO10, CDIPT, FAM78B, POLR2J3, TFCP2L1, IGF2, IGFBP5, CAV1, NSMCE1, ENOSF1, PYCR1, MSMB, RBBP6, ASPHD1, LTBP1, SMCHD1, BCL7C, ZNF224, IRGQ, RPRM, PAIP1, PYCARD, TSPYL5, LDOC1, BST1, EXOSC5, SOCS2, NPPC, LY6K, PROS1, TMEM163, SEZ6L2, SCGB3A1, CLDN23, TMEM41A, ZNF576, THBS2, ABCA8, LCMT1, USP14, NRN1, ADCK2, MYCL, SCG5, SGCE, CTSZ

Column: 12967_2023_4151_MOESM3_ESM.xlsx-Sheet1-Unnamed_3
Caption: variations (CNVs), the CNVs of each cell were inferred using the R package infercnv [**3**]  Additional file 3: Table S2. Marker genes of six tumor cell states clusters in bladder cancer (top 100)
Genes (90): SLITRK6, SPINK5, LCN15, TACC3, EML6, PKIA, HEY1, CTSE, REG4, PNCK, HSD17B2, XG, CRTAC1, ZNF175, CBLN2, KIT, C16orf54, CXCL11, ANXA10, CST1, NEFL, PYGL, TMEM141, TPM2, CXCL10, LAYN, LAPTM5, PLA2G2A, FGD5, SERPINE2, NEFM, LOXL1, FOXL1, NT5E, B3GALNT1, DGAT2, TESC, FHAD1, GSDME, CD36, TPRG1, ADGRV1, CA9, PM20D1, CIMAP3, PLAC8, CALML3, FKBP10, CRCT1, GSTM1, SULT1C2, IL33, SLC2A8, SULT1A2, AKAP7, SERPIND1, FRMD3, LPXN, TRNP1, ENTPD3, ADA2, PTHLH, FABP4, TFPI, S100A13, EPB41L3, CXCL14, OSR1, CYP2J2, TSPAN8, SYT10, GSTM3, GPNMB, CCL27, PKIB, KCNT2, GDA, TMEM45A, FPR3, TMEM91, P3H2, CRYL1, CENPP, GOLT1A, TOX3, PPP1R3C, TCN1, SPON1, CCRL2, IVL

Column: 12967_2023_4151_MOESM3_ESM.xlsx-Sheet1-Unnamed_4
Caption: variations (CNVs), the CNVs of each cell were inferred using the R package infercnv [**3**]  Additional file 3: Table S2. Marker genes of six tumor cell states clusters in bladder cancer (top 100)
Genes (94): PFKFB4, TGM2, HILPDA, GUCA2A, SMOC1, CNOT2, MMEL1, YEATS4, KISS1R, ANGPTL4, MAL, NDRG2, TMEM97, GJB6, EMX2, FRS2, CCND1, HK2, SPINK1, PVALB, SPRR1B, IRS2, GDPD3, CDKN2C, ZNF114, PLA2G2C, PLA2G2F, DUSP9, IFIT2, SLC39A2, MIMS1, CTSW, MAP7D2, ERO1A, KRT33B, NDRG1, TNNT1, IGFL1, MYEOV, TNNC1, TTYH1, SLCO4A1, BASP1, SIRAL2, SYDE1, MACROD2, TFF2, SMIM24, RNASE7, PPP1R14D, SLC1A6, RARRES1, SCD, VGLL1, CCT2, MESP1, PGF, H2AC25, EEF1A2, RAB3IP, SUSD2, HOPX, SLC2A1, SLC35E3, SLC16A3, S100A9, FCRLB, SPRR3, BNIP3L, SFTA2, S100A4, FCHSD2, RIMKLA, UPK2, CASP14, FUT3, COXFA4L3, PRSS8, LGALS1, RNASE1, ENO2, TAC3, TRIB3, SLC6A8, RALBP1, EGLN3, CLIC3, ENGASE, BPGM, ALDOC, NOL3, IFITM10, PRSS27, PRSS3

Column: 12967_2023_4151_MOESM3_ESM.xlsx-Sheet1-Unnamed_5
Caption: variations (CNVs), the CNVs of each cell were inferred using the R package infercnv [**3**]  Additional file 3: Table S2. Marker genes of six tumor cell states clusters in bladder cancer (top 100)
Genes (98): ICOS, AURKB, PTPN7, HMMR, CCNA2, CD52, LCK, LCP1, TOP2A, SPOCK2, LAT, CD6, RASGRP2, NCOR2, APBB1IP, ZAP70, WAS, GYPC, PHF19, CD3E, C12orf75, CDCA3, NDC80, SGO2, NCAPH, E2F2, CENPA, BIRC5, MFNG, SPC24, PTTG1, CENPW, CDC20, CORO1A, HJURP, WIPF1, FYB1, DOK2, CD28, IKZF1, TPX2, CD2, GNG2, IL2RA, SIT1, ADAM19, CDT1, POC1A, SPN, MND1, CENPF, CEP55, TNFRSF4, CLSPN, MKI67, BUB1, CD38, DEPDC1, PTPRC, CD247, LTB, SLA, PCLAF, SH2D1A, SELPLG, IL2RB, GINS2, TBC1D10C, CDCA7, MYBL2, CD53, ANXA6, GIMAP7, SASH3, IL2RG, GTSE1, FOXM1, ITM2A, ITGB2, TYMS, SPC25, CCNB2, MAD2L1, ASPM, CXCR3, RRM2, SGO1, CD3D, SELL, UBE2C, RCSD1, S1PR4, CDKN3, CCNB1, VIM, TRAT1, CD3G, LCP2

Column: 12967_2023_4151_MOESM3_ESM.xlsx-Sheet1-Unnamed_6
Caption: variations (CNVs), the CNVs of each cell were inferred using the R package infercnv [**3**]  Additional file 3: Table S2. Marker genes of six tumor cell states clusters in bladder cancer (top 100)
Genes (69): TERT, CCL4, ETV1, COL4A1, STARD4, CNTNAP4, DTNA, ZNF552, NR2F1, CCL5, GTSF1, TYROBP, ZNF608, ATP10B, MAGEA10, HLA-DPB1, H4C11, HLA-DPA1, NOS2, GPX8, HLA-DRB5, PITX1, COX7B2, TP53INP1, SLCO1B3, DNAH11, FAT1, IDO1, HLA-DQA1, TPSB2, HLA-DRA, TPTE, AMY2B, COL4A2, JCHAIN, NEXN, HLA-DRB1, MYLK4, AKR1B10, GABRG2, RIMS2, PCDH11X, GABRB2, GZMB, FUT6, GZMA, HLA-DMB, GRIN2D, NKG7, MKRN3, VWF, GPR158, IGFBP6, NRP1, CIITA, PPP1R14A, MAGEA3, CYP4F3, GZMH, TENM1, HLA-DQB1, TMTC1, HLA-DOA, KLHDC7B, UBD, NLGN4X, KRT15, PLVAP, ERAP2

Column: 12967_2023_4151_MOESM2_ESM.xlsx-IG_subtype_marker-Unnamed_1
Caption: to the median expression of IGHG1 and IGHA1. Trajectory analysis was performed using Monocle **2**  Additional file 2: Table S1. IgG1 and IgA1 dominated plasma cell marker genes (top 100)
Genes (87): B2M, HSPA8, SAT1, DNAJA1, TMEM59, RPLP1, CRYAB, RPL10, FTH1, ZFAND2A, HSPE1, CADM1, EEF1A1, DNAJB9, TPST2, SERPINH1, NR4A1, DUSP1, BTG2, ARSA, CD38, HSPB1, H3-3B, CYBA, UBB, CTSS, CD79A, TMSB4X, SARAF, CXCL2, HSPH1, HSPA1A, JUN, FTL, APOE, KRT17, FOS, HLA-E, FOSB, ITM2C, DPEP1, TCN2, XBP1, HSP90AA1, DNAJB4, HSPD1, SSR4, PRDX4, GADD45B, SEC62, OAZ1, CD63, PDIA6, RPL41, JUNB, EIF1, RASD1, RHOB, MGP, HSPA6, DNAJB1, HERPUD1, SEC11C, HLA-C, CCL2, UBC, CXCR4, TIMP1, BTG1, GAS6, HSPA5, SPAG4, FKBP11, NUCB2, SEL1L, RGCC, PPP1R15A, HLA-B, SOD2, ERLEC1, TPT1, PSAP, SMPDL3B, MZB1, RGS2, HSPA1B, DPP7

Column: 12967_2023_4151_MOESM2_ESM.xlsx-IG_subtype_marker-Unnamed_3
Caption: to the median expression of IGHG1 and IGHA1. Trajectory analysis was performed using Monocle **2**  Additional file 2: Table S1. IgG1 and IgA1 dominated plasma cell marker genes (top 100)
Genes (94): RPL36A, RPL37A, C1orf56, RPL26, SSR2, RACK1, MANF, RPL41, RPL38, RABAC1, RPS5, TMEM258, NDUFA13, SELENOM, TXNDC5, RPL24, UBA52, RPL15, RPL28, RPL39, RPL35A, MIF, DBI, SERP1, RPL27, RPS2, RPS27, SERF2, ATP5IF1, SEC61G, DNPH1, RPLP2, EDF1, RPS14, UBE2J1, SSR3, LGALS1, CCR10, MT-ND3, ATP5MG, DERL3, COX6B1, RPL27A, RPL17, RPS28, COX6C, TNFRSF17, GABARAP, CALR, GMFG, SEC61B, ATP5MJ, RPL14, RPS17, SUB1, RPS23, RPL36, RPLP0, ATP5MC1, JCHAIN, RPL10, KRTCAP2, NDUFA3, SNRPD2, RPS19, FKBP2, PDIA4, TMSB10, RPS15A, RPL35, RPS26, RPL34, RPS25, RPS15, RPL36AL, ATP5ME, ISG20, OST4, SDF2L1, RPL37, CD27, CUTA, RPL18, SEC11C, GSTP1, RPS16, PET100, RPL18A, RPS21, MYDGF, RPL32, RPS8, RPL12, FAU
